Gene lists read by software from the paper's tables and supplementary files (Rummagene). Names were converted to human gene symbols, whatever the organism studied; row order is not kept.

Genes (6): ATP5PF, F2, F3, F5, F7, F8
Column: pharmaceutics-13-00336.nxml--Code
Caption: in a liquid state at body temperature, leading to liquid escaping from the anus. **Table 2**  Gelation temperatures and gel strengths of different in situ rectal gel batches. The values are expressed in mean values ± SD, n = 3BaseF1F2F3F4F5F6F7F8

Paper: PMC8001001
